Paper: PMC4965260
Gene lists read by software from the paper's tables and supplementary files (Rummagene). Names were converted to human gene symbols, whatever the organism studied; row order is not kept.

Column: oncoscience-03-173-s002.xlsx-Sheet1-Target_gene
Caption: gene regulation. A list of the miRNA target genes interrogated is provided in the **Supplementary Table 3**
Genes (383): AAGAB, ABCD1, ABLIM1, ABR, ACSL1, ACSL4, ACTR1A, ACVR2B, ADAMTS10, ADAMTSL4, ADGRL1, ADO, AFF3, AGAP2, AGO4, AGTRAP, AHCYL2, AK3, AKIP1, ALDOA, ALG13, AMPD2, ANKRD52, APH1A, ARHGAP44, ARID4B, ARPP19, ASB1, ASPHD2, ASPNAT, ATG4B, ATG9A, ATMIN, ATXN7, ATXN7L3, ATXN7L3B, AXL, B4GALT2, BCL9L, BMP3, BRPF3, C1orf21, C2CD4A, C3orf62, C3orf70, CA7, CACNA2D2, CACNB3, CACNG2, CAMTA1, CAPN6, CASP2, CBFA2T3, CDC25A, CDKN1C, CFAP418, CHD1, CHMP7, CNTN2, CNTNAP1, COPS7B, COPZ1, CORO1C, CPD, CPEB2, CPLX2, CR2, CREB5, CREBRF, CRHR1, CRTC1, CSF1R, CSMD1, CSNK1G1, CTDSP2, CTNND2, CUEDC1, CUX1, CYCS, CYTH4, DAAM1, DAB2IP, DCAF11, DCAF7, DCP1A, DCX, DDX17, DGKZ, DIPK2A, DNAJB2, DNAJC24, DOCK3, DORIP1, DPP3, DPYSL4, DRC7, DSEL, EEF2K, EHD4, ELL2, ELMOD1, EPN2, ERC1, ERLIN1, ERP44, ESRRA, ESYT3, EVI5L, F2RL2, FAIM2, FAM107A, FAT2, FAT3, FAT4, FBXO10, FBXO30, FBXO41, FCSK, FGF23, FNDC3B, FNDC5, FNDC8, FOSB, FOSL1, FOXG1, FOXJ2, FOXN2, FOXP1, FOXP2, FOXQ1, FRMD4A, GABBR2, GABRA3, GAS1, GDAP1L1, GIGYF1, GLCE, GLRA3, GNAI2, GNAO1, GPR12, GPR85, GPX8, GRHL2, GRID1, GRSF1, GSG1, HCN3, HK1, HNRNPUL2, HYCC2, IL6R, INA, INHBB, IRF1, JADE2, JAG1, JPH3, KCNH7, KCNK3, KCNN3, KDM4C, KDM7A, KIAA0753, KIAA1210, KLC2, LGI1, LGR4, LHPP, LIMD2, LMAN2L, LMNB2, LRCH1, LRRC40, LRRC55, LRRC56, LRRC7, LRRTM2, LYPLAL1, MAP1A, MAP2K1, MAP4K4, MAPK13, MAPT, MAZ, MBP, MEX3C, MGAT5B, MIDEAS, MINAR1, MLEC, MLLT1, MON2, MPP2, MRPL52, MTA2, MTMR9, MYH9, MYRIP, NAA50, NAP1L5, NAV2, NCOR2, NDST1, NECTIN1, NEDD4L, NEURL1B, NEUROD2, NKTR, NMT2, NOS1, NOS1AP, NPTX1, NR2C2, NRXN2, NSD1, NTN4, NUMBL, OLIG3, ONECUT2, ORAI3, ORMDL3, OTUD3, PACS1, PAPPA, PCLO, PCYOX1, PDCD4, PDE4B, PDGFRA, PDK3, PGAP2, PGAP4, PGF, PGRMC2, PHF19, PID1, PIGZ, PIP5K1A, PKIA, PLAG1, PNOC, PODXL, POFUT1, PPFIA1, PPP1R11, PPP1R16B, PPP1R9B, PRKCE, PRKD1, PTPRM, RAE1, RALGDS, RALGPS1, RANBP10, RAP1GAP, RAPH1, RARB, RASGRP4, RBFOX2, RCAN1, RELT, RGMB, RIC8B, RIMS4, RNF213, RNF44, RORA, RPS6KA4, RSPO4, RTF1, RTN4RL1, SAR1A, SCML2, SCN1A, SERPINE1, SERPINF2, SFMBT2, SGSM2, SGTA, SHE, SHISA7, SIDT1, SIPA1, SIRT6, SIX3, SKI, SLC12A2, SLC16A2, SLC27A4, SLC30A3, SLC31A2, SLC38A12, SLC44A2, SLC5A3, SLC6A1, SLC7A2, SLC7A6, SNX15, SNX4, SP2, SPCS2, SPEG, SPRED1, SPRN, SPRY3, ST8SIA3, STAC2, STN1, STRN3, STX17, STX1A, SVIP, SVOP, SYN2, SYNJ1, SYT9, SYVN1, TAF5, TBC1D13, TBC1D25, TENT5A, TFCP2L1, TFDP2, TGIF2, TM9SF3, TMEM109, TMEM164, TMEM167B, TMEM184B, TMEM200B, TMEM201, TMEM255A, TMEM33, TMEM52B, TMEM97, TNKS, TNP1, TNRC18, TNRC6B, TOB2, TOM1, TOX, TP73, TRANK1, TRARG1, TRIM41, TRIM67, TSN, TSPAN18, UBE2G1, UBN2, UBP1, UBR1, UCK2, UHRF2, UNG, USF1, USP31, VAT1, VCL, VPS37B, VPS37D, VWA5B2, WASF1, WDR37, WNT1, WSCD2, WTAP, XPO5, YY1, ZBTB46, ZC3H7B, ZCCHC17, ZDHHC16, ZER1, ZFTA, ZIC5, ZNF275, ZNF281, ZNF287, ZNF641, ZSCAN29
